Paper: PMC11993946
Source: Rummagene, which extracts columns of genes from supplementary tables. Genes are given as human symbols even where the study used another organism, and not in the table's order.

Column: 12915_2025_2198_MOESM1_ESM.docx-1-Unnamed_0
Genes (8): LRAT RDH5 DCT RPE65 TYRP1 BEST1 RGR MITF
